Source: Rummagene, which extracts columns of genes from supplementary tables. Genes are given as human symbols even where the study used another organism, and not in the table's order.

Genes (323): ABCC4, ACYP2, ADAM23, ADAMTS18, ADGRA3, ADNP2, AKAP11, ALKBH3, ANAPC2, ANK3, ANKRD27, ANXA11, APOLD1, APP, ARID5B, ARL3, ARL4C, ATF5, ATP2A1, ATP6V0A2, B3GAT2, BAZ2A, BCAS3, BEND3, BMI1, BNC2, BRAF, BRPF3, BTBD1, BTBD6, CABLES1, CACNA2D2, CACNG6, CAMK1, CAMK2B, CCDC146, CCNJL, CCNO, CDCP1, CDK4, CHFR, CLDN11, CLPTM1, CLSTN3, CNBP, CNOT6, CNP, COLGALT1, COMMD10, COP1, COQ8A, CPZ, CRYZ, CTDNEP1, CTNND2, CTPS1, CYTH1, DCDC2C, DCLK2, DCUN1D2, DCX, DDX47, DEAF1, DENND5A, DIDO1, DLD, DLG5, DNAH10, DNAH5, DNMT1, DOCK5, DR1, DUSP6, DUSP7, EHBP1, EHD3, EMC4, EML1, EMX2, ERBB2, ERCC5, ERCC6, ERGIC1, ERP27, ESYT2, ETF1, ETNK1, F2RL2, FAIM2, FAXC, FBLN2, FBRSL1, FBXO7, FBXW9, FFAR1, FGF7, FGFR1, FIGNL1, FOXA1, FOXI2, FTO, GABPB1, GATA2, GATA6, GLRA1, GLRX2, GMEB2, GPER1, GPRIN1, GRIA1, GRIA2, GSAP, GTF2A2, GTF2H4, GTF2IRD1, HELLS, HEXD, HFM1, HGF, HHAT, HIF3A, HMGA1, HNRNPU, HOGA1, HSPA12A, IFT38, IKBKG, ISOC1, JADE2, KAT8, KBTBD11, KCNC4, KCNN2, KCTD3, KCTD4, KCTD9, KDM7A, KEAP1, KIF27, KLF6, KMO, KNTC1, KPNA4, L3MBTL2, LFNG, LHX9, LOXHD1, LRRC8E, LSM5, MAP2K4, MAP2K6, MAPK6, MAU2, MC3R, ME1, MED13L, MED8, METAP1, METTL9, MIP, MOGAT1, MPEG1, MRPL3, MSL1, MYH10, NDEL1, NEFM, NGEF, NME4, NOTUM, NPLOC4, NPM3, NPRL2, NSD2, NTN1, NUP160, NUP93, ODAD3, P2RY6, PACRG, PAIP2, PAK2, PANX1, PARVA, PAX6, PCDH10, PCDH9, PCGF6, PCSK2, PDE12, PDP2, PELO, PHRF1, PIK3CD, PIN1, PKD2, PKD2L1, PKDREJ, PKM, PLCB1, PLEKHA1, POGZ, PPHLN1, PRDM6, PRDX4, PRELID3B, PRRC2C, PSMA5, RAB10, RAB11FIP4, RAB19, RAB2B, RAD21, RASA1, RBM47, RBM6, RBPJ, RERG, RET, RGS12, RHBDD2, RHOB, RIT1, RPL35, RRAD, RUNX1, S1PR2, S1PR3, SAMD8, SATB2, SAXO2, SEPHS2, SF3B2, SFPQ, SFSWAP, SGCE, SHROOM3, SIKE1, SLC1A1, SLC22A23, SLC24A3, SLC25A38, SLC38A10, SLC39A10, SLC4A11, SMC3, SOX9, SP3, SPAG6, SPI1, SPOPL, SRCAP, SRGAP3, SRP68, SRSF4, SSB, ST7, STC1, STMN1, STRA8, SUPT7L, SYT15, TADA1, TAF4, TCF4, TECR, TECRL, TEKT3, TENM1, TFAP2A, TFAP2C, TGFB3, TMC1, TMC3, TMEM144, TMEM161B, TMEM39A, TMEM60, TMEM63C, TMEM67, TMPRSS6, TNFAIP1, TNFRSF21, TNRC6B, TOLLIP, TP53INP2, TRAK1, TRAPPC3L, TRIM72, TSPAN5, UBP1, UBTF, UBXN2B, UFD1, UGDH, UPK1B, VLDLR, VSX2, WDFY3, WDR3, WDR33, WIZ, WNT2B, WTAP, YIPF4, YPEL1, ZBTB20, ZBTB39, ZC4H2, ZCWPW1, ZDHHC3, ZDHHC9, ZFAND4, ZHX2, ZMAT4, ZNF142, ZNF148, ZNF341, ZNF644, ZNF711, ZNF777, ZNF800, ZPBP
Column: ncomms13107-s3.xlsx-lizard-Gene_Name
Caption: Supplementary Data 2Positively selected genes (PSGs) and genes with relaxed selective constraints (RSGs) and their affected lineage

Genes (310): ABHD17B, ACRBP, ACTA2, ADD1, AGTR1, AKAP11, AKT2, ANAPC1, ANKMY2, ANKRD28, ANKS1B, ARHGAP15, ARHGEF3, ARK2N, ARRDC3, ATP23, ATP9A, B3GNT9, BAIAP2L1, BCAS3, BCL7A, BCR, BFSP2, BNIP2, BRD9, CAMK2B, CAMTA1, CBL, CCM2, CD151, CDC23, CECR2, CHD9, CHID1, CHN2, CLCN6, CLDN18, CNGA1, CNPPD1, COL6A1, COMTD1, COPG2, COQ10A, COQ2, COX20, COX4I1, COX5A, COX5B, CRABP2, CREBBP, CTBP2, CTDSPL2, CUTC, CUX1, CYCS, DET1, DHX30, DLL1, DNAJA3, DPAGT1, DR1, DRG2, EAF2, EIF2B2, EIF3E, EIF3L, ELAC2, ELMOD1, ENOX2, EPHA6, ERCC6, EREG, ESRP1, EXOC4, EXT1, FAAP24, FAM222B, FASTKD3, FASTKD4, FBN2, FBXL17, FBXO32, FGF19, FGF4, FGFR1OP2, FGFRL1, FRMD4B, FXR1, GARNL3, GATAD2B, GCN1, GDA, GFUS, GKAP1, GLIS3, GPBP1, GRPEL2, GRSF1, GSAP, GTPBP6, HAO2, HDX, HELZ, HIGD1C, HOXA11, HOXA5, HOXA9, HOXB3, HOXC10, HP1BP3, HPF1, HPS1, HPSE, HSF4, HTT, IKBKG, INPP4A, INTS10, INTS5, INVS, IQCE, ISM2, IST1, ITFG1, ITPK1, KAT6A, KAT8, KATNB1, KBTBD4, KDM2B, KEAP1, KLHDC2, KLHL17, KMT2A, LAMC1, LAPTM4B, LEPROTL1, LETM1, LETM2, LFNG, LGR4, LHX3, LHX8, LIG4, LINGO1, LMNTD1, LONP2, LPAR4, LRFN5, LRPPRC, LRRC18, LRRC49, LRRC8A, LRRC8E, MAMLD1, MAP3K2, MAP3K9, MAP4K5, MAPK14, MAST4, MATR3, MBD5, MBIP, MED30, MIGA1, MLXIP, MPZ, MRPL12, MRPL15, MRPL19, MRPL45, MTHFD2, MTPAP, MTRF1L, MYADML2, NAGLU, NAXD, NECTIN1, NELFA, NELFB, NET1, NPHP4, NPTX2, NTN1, NTNG1, NUFIP1, OTULINL, PABPN1L, PANX1, PARL, PDPK1, PDS5A, PGM3, PITPNA, POLR2D, POLR2G, PPP2R1A, PRELID1, PRKAA1, PROK2, PSMD8, PSMG1, PTCD2, PTP4A1, PTPN12, PTPRR, PTRH2, PUS1, RARS1, RARS2, RASAL2, RASGRP3, RBP3, RET, RFX7, RIN2, RNF19B, RNFT1, ROBO1, RPS10, RPS23, RPUSD2, RUNDC3B, S1PR2, SAP30, SCARF2, SEC61A1, SEMA3E, SERPINF1, SERPINH1, SETD1B, SFPQ, SHROOM3, SIK3, SINHCAF, SLC22A15, SLC23A2, SLC23A3, SLC25A36, SLC30A9, SLC7A2, SLTM, SMCR8, SNRNP35, SNX11, SOCS4, SPG7, SPRED1, SRCAP, SREBF2, ST7, STK11, STRBP, SUB1, SUPV3L1, TANC1, TBC1D2B, TBX19, TBX5, TCEANC2, TCERG1L, THSD7A, THUMPD2, TMEM177, TMEM245, TMEM266, TMEM39B, TMEM41A, TOE1, TRIM36, TRIM37, TRMT10C, TRMT11, TRMT6, TRMT61B, TRRAP, TTLL11, TUFM, UBA5, UBE2J2, UBE4B, UBTF, UNC13C, UQCC1, UQCRB, UQCRC1, USP3, USP54, VPS13C, VPS16, VSTM4, WAC, WDR26, WDR53, WIZ, WNT8B, WWC2, WWP2, YME1L1, YWHAG, ZBTB34, ZBTB7C, ZC3H12B, ZC3H12C, ZCCHC14, ZDHHC5, ZNF488, ZNF608, ZNF777, ZZZ3
Column: ncomms13107-s3.xlsx-Serpentes-Gene_Name
Caption: Supplementary Data 2Positively selected genes (PSGs) and genes with relaxed selective constraints (RSGs) and their affected lineage

Genes (492): AATF, ABCA1, ABCC1, ABCC2, ABCC8, ABCF1, ACTN2, ACTR8, ACVR1C, ADAMTS1, ADCK2, ADGRD2, ADGRG6, ADGRV1, AGL, AGTR2, AHNAK, AIPL1, AKAP1, AKAP4, AKAP9, ALG13, ALG9, AMDHD1, ANKDD1A, ANKEF1, ANKMY1, ANKRD16, ANKRD33, ANO7, ANO9, ANPEP, APAF1, APBA2, APEH, APEX2, APOB, AQP2, AR, ARAP3, ARHGEF33, ARHGEF37, ARMC2, ARSB, ASB3, ASPM, ATG16L1, ATP6V0A1, ATP7B, ATP8B1, B4GALNT1, B9D2, BACE2, BCO2, BKGD, BLTP1, BMP15, BPTF, C5AR1, CABIN1, CACNA1D, CACNA1E, CAMK1G, CAMSAP2, CAT, CATSPERB, CATSPERD, CBS, CCDC150, CCDC171, CCDC40, CCDC77, CCDC88C, CCN2, CD22, CDH26, CDHR5, CDKN2AIP, CELSR1, CELSR3, CENPF, CEP135, CEP162, CEP290, CEP295, CEP85, CFAP43, CFAP70, CFI, CHAF1A, CHD1, CHD2, CHRNA1, CIBAR1, CLHC1, CMTR1, CNBD2, CNGA3, CNGB3, COASY, COL12A1, COL17A1, COL18A1, COL1A1, COL5A2, COL6A2, COMTD1, CORO2A, CRACR2A, CRHR1, CRISPLD2, CRYBG2, CSF1R, CTSH, CUBN, CXXC1, CYBA, CYP2U1, DARS1, DCDC2B, DDHD1, DDX18, DDX25, DEPDC5, DGAT1, DHRS7C, DHX29, DHX34, DHX58, DICER1, DLEC1, DMWD, DNAAF2, DNAH1, DNAH10, DNAH17, DNAH3, DNAH7, DNASE2B, DNMT1, DOCK7, DOP1B, DPAGT1, DPP10, DRC3, DRC5, DSG2, DST, DYNC1H1, DYNC2H1, ECI2, EGF, EIF2D, EIF5B, ELAC2, ELOVL5, EPG5, EPPK1, ERCC6L, ERMP1, ESCO2, ESPL1, ETFDH, EZR, F8, FANCM, FANK1, FARP2, FAS, FAXC, FEN1, FER1L6, FKBP10, FKBP11, FOXI1, FOXRED1, FSIP2, FTSJ3, GAD1, GAMT, GBF1, GCC2, GDPD2, GFM1, GGT5, GHR, GLCE, GLG1, GNL2, GPR149, GPR179, GRID2IP, GRK7, GTF3C1, GTF3C3, GTPBP4, GUCA1A, GYG1, HAL, HCCS, HCFC1, HDLBP, HEATR5B, HELLS, HERC2, HEXA, HNRNPDL, HOXD9, HSD11B1, HSD17B10, HSD17B4, HTRA1, ICE2, IFT57, IGFBP7, IGFN1, IGSF10, IL10RA, IL1RAP, IMPG1, ITK, ITPRIPL1, JAK1, JAK2, KAT2A, KAT2B, KAT7, KCNC3, KCNK17, KCTD2, KIF13B, KIF21B, KIF22, KIF26A, KIFBP, KLHDC7A, KLHDC8B, KLHL7, KMT2A, KMT2C, LAMA2, LAMC2, LCT, LIFR, LIMA1, LMBRD1, LOX, LPAR5, LRP2, LRPPRC, LRRC45, LRRC74A, LRRC9, LUZP1, MAP1A, MAP1B, MAP3K6, MAPK15, MCTP1, MDN1, MED14, MICALL2, MICU3, MIEN1, MIS18BP1, MISP, MLH1, MME, MMP2, MOV10L1, MPV17L2, MRE11, MRPL12, MRPL28, MRPL4, MRPL49, MRPS5, MST1R, MUC6, MYBPC1, MYBPC3, MYH7B, MYLK, MYO5C, MYO6, MYOM2, MYOM3, NAALADL1, NACC1, NAGPA, NASP, NAV2, NCF1, NCOA6, NCOR2, NDUFB7, NEB, NEK1, NIBAN2, NIFK, NIN, NOA1, NOB1, NOC3L, NOL8, NOP2, NPC1, NPHP4, NRP1, NT5E, NUP88, OASL, OBSL1, OPN5, OXSM, P2RY14, P3H4, PAPLN, PARN, PARP3, PCM1, PCNX2, PDE6C, PDIA3, PDLIM7, PEX5, PGR, PHB1, PHTF1, PIGF, PIK3C3, PIK3CB, PKP2, PLA2G3, PLA2G6, PLK3, PLXNC1, PMS2, POGZ, POLRMT, PP2D1, PPL, PPWD1, PRKCD, PRKDC, PRR14, PRUNE2, PRX, PSMB2, PSTPIP1, PTCHD3, PTGR1, PTPN22, PTPRJ, PYROXD2, QSER1, QSOX1, RAB8A, RALA, RBBP6, RBCK1, RBM47, RHBDF2, RLF, RNASEL, RNF112, RNLS, RPS6KB2, RSL24D1, RTCA, RYR2, SACS, SCN1B, SCN4A, SCN8A, SCP2, SCRN3, SDR39U1, SEC16A, SEC23IP, SERPINE2, SERPING1, SFTPD, SGPL1, SHISA4, SI, SIK3, SLC10A2, SLC10A4, SLC12A2, SLC16A7, SLC18A3, SLC1A2, SLC1A7, SLC25A3, SLC25A32, SLC26A11, SLC27A1, SLC28A3, SLC30A2, SLC37A3, SLC38A6, SLC39A1, SLC39A2, SLC4A5, SLC50A1, SLC6A1, SLC6A20, SLC6A9, SLITRK6, SLK, SMARCA1, SMARCA2, SMARCAL1, SMURF2, SNAPC4, SOS2, SPAG1, SPEF2, SPOUT1, SPPL2A, SRCAP, ST7, STAB2, STK11, STK17B, STK36, SUGP2, SUPT5H, SV2B, SVEP1, SYNE1, SYNPO2L, TAAR2, TACC2, TACO1, TANC2, TCEA1, TDRD5, TELO2, TEP1, TERT, TFAM, THOC2, THOC5, THRB, TK1, TMEM217, TMEM237, TMEM43, TMEM67, TOMM70, TOP2A, TRPM1, TRPM2, TRPM5, TSGA10, TTF2, TTI1, TTLL10, TTLL5, TULP1, UACA, UBA7, UBE4A, UNC13C, USH2A, USP19, USP36, USP54, VDAC3, VGLL2, VPS13A, VPS13C, WDR19, WDR44, WDR81, WNK4, XDH, XRN1, YJEFN3, YY1AP1, ZAR1, ZDHHC13, ZFYVE16, ZHX1, ZNF106, ZNF142, ZNF318, ZNF395, ZNF469, ZNF668
Column: ncomms13107-s3.xlsx-Henophidia-Gene_Name
Caption: Supplementary Data 2Positively selected genes (PSGs) and genes with relaxed selective constraints (RSGs) and their affected lineage

Genes (1535): AACS, AANAT, ABCA1, ABCA12, ABCA4, ABCC1, ABCC10, ABCC12, ABCC2, ABCC3, ABCD4, ABCF1, ABHD5, ABI2, ABRA, ABTB2, ACAA1, ACAD10, ACADL, ACAN, ACOT11, ACOX2, ACP1, ACP6, ACSL3, ACSL6, ACYP1, ADAM11, ADAMTS14, ADAMTS15, ADAMTS17, ADAMTS7, ADAMTSL3, ADAMTSL4, ADAT3, ADCY10, ADCY7, ADD1, ADGB, ADGRA2, ADGRL1, ADGRV1, ADORA1, ADRB1, ADSL, ADTRP, AFAP1L2, AGK, AGL, AGO4, AGPAT4, AHI1, AHNAK, AHSA1, AIFM3, AK7, AK8, AKAP5, AKAP9, AKR1A1, AKT2, ALDH1A2, ALDH7A1, ALG12, ALG5, ALKBH8, ALMS1, ALS2CL, AMFR, AMPD1, AMPD2, AMZ1, ANGEL2, ANGPTL2, ANK3, ANKFY1, ANKLE1, ANKMY1, ANKRD35, ANKRD45, ANKRD53, ANKRD54, ANO9, ANOS1, ANP32B, ANXA11, AOX1, AP1G1, AP5B1, APBB3, APOB, APOOL, AQP11, AR, ARAP3, ARFGEF2, ARFGEF3, ARHGAP27, ARHGEF16, ARHGEF17, ARHGEF37, ARHGEF38, ARK2N, ARL2, ARL2BP, ARL4D, ARMC2, ARPC2, ARSA, ASB12, ASB6, ASNSD1, ASPH, ASPM, ASTL, ASXL1, ATAD5, ATAT1, ATE1, ATF7, ATG4B, ATL3, ATP11C, ATP13A1, ATP1B1, ATP1B4, ATP2A1, ATP2A2, ATP2C2, ATP5F1D, ATP5PB, ATP5PF, ATP6V1D, ATP7B, AXIN1, B3GNT7, B4GALNT3, B4GALT6, BAK1, BAP1, BBOF1, BBOX1, BBS2, BBX, BCAS3, BCL2L12, BCL6, BGLAP, BLK, BLOC1S4, BLTP1, BLTP2, BLVRA, BLVRB, BMP15, BMPR2, BNIP1, BOC, BPIFB4, BPIFC, BRCA2, BRD8, BRI3, BRSK2, BTBD9, BUD13, BUD23, BYSL, C11orf87, C19orf44, C1GALT1, C1GALT1C1, C3AR1, C6orf132, C6orf163, C7, C8A, C9orf85, CABIN1, CABLES1, CACNG4, CALCA, CALHM1, CALHM3, CALML4, CALN1, CAMK4, CAMSAP2, CANT1, CAP1, CAP2, CAPS2, CARS1, CARTPT, CASKIN1, CASP6, CAST, CATSPER1, CATSPER2, CATSPER4, CATSPERD, CATSPERE, CAVIN1, CBFB, CCDC112, CCDC122, CCDC125, CCDC146, CCDC150, CCDC157, CCDC159, CCDC171, CCDC180, CCDC183, CCDC191, CCDC27, CCDC28A, CCDC42, CCDC81, CCDC83, CCDC87, CCDC88A, CCDC88B, CCDC88C, CCDC9, CCHCR1, CCN4, CCT3, CD22, CD2AP, CD79A, CD8A, CDH17, CDH5, CDHR5, CDK11B, CDK2AP2, CDK3, CDKL2, CEBPE, CELF1, CELSR1, CENPF, CEP120, CEP126, CEP135, CEP162, CEP164, CEP250, CEP290, CEP57, CEP97, CEPT1, CER1, CERS2, CERS3, CFAP184, CFAP46, CFAP54, CFAP57, CFAP58, CFAP73, CFAP96, CFI, CFLAR, CFP, CGN, CGRRF1, CH25H, CHAMP1, CHD1L, CHRNA9, CHRNG, CHST13, CHST15, CHST9, CHTF18, CIAO3, CILP, CILP2, CIMAP2, CIMIP2A, CIMIP2C, CIRSR, CLCN1, CLDN3, CLHC1, CLIC6, CLOCK, CLSPN, CNGA2, CNIH1, CNR2, CNTN3, CNTRL, COA1, COA7, COCH, COG7, COL12A1, COL1A1, COL28A1, COL4A1, COL4A4, COL5A2, COL6A2, COL6A3, COPS3, COPZ2, COQ4, CPAMD8, CPED1, CPNE8, CPT2, CPTP, CRACR2B, CRB1, CROT, CRYAB, CRYBA2, CSF1, CSF3, CSNK1E, CSPG4, CSPP1, CSTB, CTBP2, CTSC, CTSK, CUBN, CUX2, CWF19L1, CX3CR1, CXCR3, CYB5A, CYB5R3, CYBA, CYBB, CYLD, CYP26C1, CYP27A1, CYP27B1, CYP2R1, CYP7A1, D2HGDH, DAB2IP, DACT2, DARS2, DCLRE1A, DDHD1, DDX1, DDX11, DDX20, DDX24, DDX27, DDX28, DDX39A, DDX54, DECR1, DECR2, DEGS2, DENND1C, DENND2C, DENND4B, DESI2, DFFB, DGKE, DHPS, DHRS7, DHRSX, DHX34, DHX57, DHX8, DIPK1B, DKK1, DLAT, DLGAP3, DNAAF1, DNAH1, DNAH10, DNAH3, DNAH7, DNAI2, DNAI3, DNAI4, DNAI7, DNAJA4, DNAJB8, DNAJC1, DNASE1L1, DNMBP, DOCK10, DOLK, DOLPP1, DOP1B, DPAGT1, DPCD, DPY30, DPYD, DPYSL3, DPYSL4, DRC1, DRC11, DRC2, DRD2, DST, DSTYK, DTHD1, DTNBP1, DTWD2, DTX1, DUS2, DUSP10, DUSP12, DYDC1, DYNLT5, EARS2, ECSIT, EEF1G, EFCAB10, EFCAB13, EFCAB8, EFHC1, EGLN3, EGR1, EHHADH, EIF2B1, EIF3F, EIF3J, EIF4E2, ELF5, ELP3, EMC1, EMID1, EMILIN2, EMILIN3, ENAM, ENDOV, ENG, ENGASE, EPHX2, EPN3, EPRS1, EPYC, ERAP1, ERCC6, ERI2, ERICH1, ERMARD, ERMP1, ESCO1, ESF1, ESS2, ETAA1, ETHE1, ETNK1, ETV7, EVI5, EXOC3L1, EXOC6, EXOSC1, EXOSC10, EYA4, F10, F5, F7, FA2H, FAM110D, FAM111B, FAM124B, FAM13C, FAM161A, FAM167A, FAM184A, FAM194C, FAM227B, FAM3B, FANCM, FANK1, FASTKD4, FAT2, FBL, FBLN7, FBXO10, FBXO25, FBXO34, FBXO40, FBXO42, FER1L6, FERMT3, FFAR2, FHAD1, FHIP1A, FKBP14, FKBP8, FLII, FLNB, FMN1, FMN2, FMO5, FMOD, FN1, FOS, FOXN4, FOXRED2, FRAS1, FRMD5, FRMPD1, FRS3, FRY, FSIP2, FSTL4, FUCA1, FUT4, G3BP1, GABRP, GALC, GALNT5, GALR3, GART, GAS2L2, GBF1, GCC2, GCGR, GDF5, GEMIN4, GEMIN5, GFOD2, GFPT2, GFUS, GGA1, GINS3, GJA4, GJD4, GKN1, GLB1, GLCE, GLE1, GLOD4, GMDS, GMIP, GNL2, GOLGA1, GOLGA4, GOLGB1, GOLPH3, GP1BB, GPATCH11, GPATCH4, GPBAR1, GPKOW, GPR119, GPR142, GPR146, GPR161, GPR174, GPR179, GPR25, GPR26, GPR3, GPR52, GPR84, GPR87, GPRC5B, GPRIN3, GRID2IP, GRIK3, GRIN2A, GRIN2C, GRK6, GRPEL1, GSC2, GSDME, GSE1, GTF3C1, GTF3C5, GTSF1L, GUCA2A, GUCY2D, GUSB, H2AZ2, HACL2, HADH, HADHA, HAPLN4, HDAC3, HDC, HEATR6, HEATR9, HECW2, HELQ, HEPH, HEXB, HGSNAT, HHIPL2, HMCN1, HMGB3, HNMT, HOOK3, HOXD13, HOXD9, HPS3, HPS5, HRH3, HSD11B1, HSD17B2, HSD17B4, HSPB7, HTRA4, IARS1, IFI35, IGFBP7, IGFN1, IGHMBP2, IGSF10, IGSF5, IHH, IKZF2, IL12B, IL12RB2, IL16, IL17RB, IL17REL, IL18RAP, IL1RAP, IL22RA1, IL2RB, IMMT, IMPG2, ING5, INTS12, INVS, IQGAP1, IQSEC1, IRAK4, IRF1, IRS1, IRX2, ISYNA1, ITGA2B, ITGB4, ITPRIPL1, JAGN1, JMY, KANSL3, KATNIP, KBTBD13, KCNA10, KCNB1, KCNJ15, KCNK17, KCNMA1, KCTD1, KCTD19, KHK, KIAA0319, KIAA0513, KIAA0586, KIF13B, KIF18B, KIF20B, KIF24, KIF25, KIF9, KIFC3, KLC4, KLF12, KLF5, KLHL23, KLHL24, KLHL30, KLHL4, KRR1, KRT19, KYAT3, LACTB2, LACTBL1, LAMA1, LAMB3, LAMP3, LARP6, LARS1, LAYN, LCT, LEMD3, LIMA1, LIMK1, LINGO2, LIPC, LIPG, LMOD3, LPAR1, LPAR5, LPCAT1, LPCAT2, LPCAT3, LPCAT4, LPIN1, LRFN3, LRFN5, LRGUK, LRIT2, LRP2, LRRC1, LRRC18, LRRC3, LRRC34, LRRC39, LRRC3B, LRRC40, LRRC59, LRRC9, LRRCC1, LRRD1, LRRN4, LRSAM1, LSM6, LSS, LTA4H, LTBP2, LTN1, LYRM1, LYST, LZIC, MADD, MAML1, MAN1B1, MAN2B1, MAN2C1, MANBAL, MAP1A, MAP2K2, MAP2K7, MAP3K1, MAP3K15, MAP3K6, MAP4K4, MAP6D1, MAP7, MAPK15, MAPKBP1, MARCKS, MAST2, MAST3, MAT2B, MATN2, MBL2, MBOAT1, MCF2, MCHR1, MCM10, MCPH1, MCTP2, MCUB, MEAK7, MED23, MEI1, METTL18, MFAP5, MFGE8, MFSD6, MFSD8, MGA, MGAT3, MGAT5B, MGST1, MGST3, MICALL1, MICOS10, MIEN1, MINDY2, MINDY4B, MITD1, MKNK2, MLC1, MLKL, MLNR, MLPH, MMACHC, MME, MMGT1, MMP19, MMP27, MNS1, MORC3, MOS, MOSPD2, MOV10, MOV10L1, MPG, MPHOSPH9, MPP1, MPP3, MPRIP, MPV17L2, MRAP2, MRC2, MRM1, MROH8, MRPL10, MRPL28, MRPL50, MRPL58, MRPS31, MSS51, MST1R, MSTO1, MTCH2, MTCL2, MTF1, MTIF2, MTIF3, MTMR10, MTMR2, MTMR4, MTMR7, MTNR1A, MTSS2, MUTYH, MXRA5, MYBBP1A, MYCBPAP, MYH7B, MYL3, MYLK, MYLK3, MYLK4, MYO1B, MYO1D, MYO1E, MYO3B, MYO5C, MYO7B, MYO9A, MYOM1, MYOM2, NAA25, NACA, NAGA, NAGK, NANP, NAPEPLD, NCAN, NCAPH2, NCOA4, NCOA6, NCOR2, NCSTN, NDFIP2, NDOR1, NDP, NDUFA12, NDUFA7, NDUFS5, NEB, NECAB1, NELFA, NELFE, NEMP1, NEO1, NEURL1, NFXL1, NGDN, NHSL3, NIBAN1, NID2, NIN, NINL, NKIRAS2, NKX2-2, NNT, NOD1, NODAL, NPBWR1, NPC2, NPDC1, NPR3, NPRL3, NPY, NQO2, NR1D1, NR5A2, NRM, NRP1, NSF, NSMAF, NSRP1, NT5C1A, NTN4, NUDT16, NUP42, NYX, OASL, OBSL1, OCA2, OGA, OGFOD3, OGT, OLFML1, OMG, OMP, OPN3, OR14I1, OR51E2, OR6Y1, ORAI1, ORC4, OS9, OSBPL2, OSBPL3, OTOGL, OTOP3, OTUD7A, OVGP1, P4HB, P4HTM, PABIR2, PAF1, PAK2, PAN2, PARK7, PARN, PARP12, PARP2, PARP3, PAWR, PAXBP1, PBRM1, PCARE, PCDH18, PCNX2, PCNX3, PCNX4, PCSK2, PCYOX1, PDCD2, PDCL, PDE10A, PDE1B, PDE4DIP, PDE8B, PDIA6, PDPR, PDZD8, PECR, PELI2, PER2, PEX11B, PEX16, PFDN5, PFN4, PGAP1, PGAP2, PGD, PGF, PGLYRP2, PGM1, PGM2L1, PGPEP1L, PGR, PHB1, PHEX, PHF11, PHF12, PHTF1, PHYH, PIAS2, PIGC, PIGG, PIGK, PIGM, PIGN, PIGR, PIK3C2A, PIK3CA, PIK3R5, PKD2L2, PLA1A, PLA2G3, PLBD2, PLCD3, PLCE1, PLD1, PLEC, PLEK, PLEKHA6, PLEKHG2, PLGRKT, PLPP6, PLS3, PLSCR5, PLTP, PLXNB3, PLXNC1, PM20D2, PMFBP1, PMM1, PMS2, PNPO, PNPT1, PODNL1, PODXL2, POFUT1, POGLUT2, POLB, POLE, POLE2, POLR2A, POLR3F, POLRMT, POR, PPA2, PPL, PPM1F, PPM1J, PPP1CC, PPP1R37, PPP5C, PPT1, PPWD1, PRCP, PRDM1, PRDM2, PRDM8, PREP, PREX2, PRG4, PRIM1, PRKCA, PRKDC, PRKRA, PRL, PROSER2, PRSS16, PRX, PSD, PSD2, PSEN1, PSEN2, PSMA7, PSMB2, PSMB3, PSMC3IP, PSMD3, PSMD5, PSMF1, PSMG3, PSTPIP2, PTCD2, PTCHD3, PTGER3, PTGFRN, PTGR1, PTK2, PTK6, PTK7, PTPN13, PTPN23, PTPRJ, PTPRN, PTPRN2, PTRH2, PTX4, PUS10, PXDC1, PYGL, PYGM, QSOX1, R3HDML, RAB11FIP2, RAB1A, RAB3GAP1, RAB3GAP2, RAB9B, RABEP1, RABGGTA, RAD50, RAD51, RAD54L, RAD9B, RADIL, RARRES1, RASGRF1, RASSF9, RAX, RBCK1, RBM14, RBM19, RBM46, RBP3, RBPJL, RBSN, RCE1, RCOR2, RCSD1, RELT, RFNG, RFT1, RFX7, RGS11, RGS12, RGS22, RGS9BP, RGSL1, RHBDF1, RHBDF2, RHCG, RHOBTB1, RHOBTB3, RHOC, RHPN2, RIC1, RIGI, RIN3, RIOK1, RIPK1, RIPOR2, RMND1, RMND5B, RNASEL, RNF112, RNF168, RNF183, RNF19B, RNF207, RNF215, RNF216, RNH1, ROCK1, RORC, RP1, RP1L1, RPAP1, RPF1, RPGRIP1, RPGRIP1L, RPL27, RPN2, RRP15, RSAD1, RSL24D1, RSPO2, RTN3, RTN4RL1, RUNX2, RUSC1, RUSC2, RYR2, RYR3, SACK1G, SAG, SAMD15, SAMSN1, SAP30BP, SAR1A, SART1, SBF1, SC5D, SCARA3, SCARB1, SCARB2, SCARF2, SCCPDH, SCD, SCG3, SCIN, SCLT1, SCML4, SCN1B, SCN4A, SCN8A, SCNM1, SCRN2, SDC1, SDC3, SDE2, SDHC, SDSL, SEC16A, SEMA4D, SERPINA10, SERPINB1, SERPINC1, SERPING1, SETD1A, SETX, SFI1, SFXN1, SGK1, SGPL1, SGSM2, SH2D4A, SH2D4B, SH3BGRL, SH3BGRL2, SH3PXD2B, SHISA2, SHISA8, SHOC1, SHQ1, SHROOM2, SHROOM4, SIAE, SIDT1, SIPA1L3, SKA3, SKAP1, SLA2, SLC13A1, SLC16A4, SLC16A8, SLC25A19, SLC25A37, SLC26A11, SLC27A1, SLC29A4, SLC2A2, SLC2A8, SLC30A3, SLC33A2, SLC35A1, SLC35C1, SLC35D2, SLC35E4, SLC38A9, SLC39A14, SLC39A2, SLC3A2, SLC43A1, SLC43A3, SLC45A1, SLC4A1, SLC4A5, SLC5A3, SLC5A6, SLC5A7, SLC61A1, SLC67A1, SLC67A2, SLC6A5, SLC7A1, SLC8B1, SLCO4A1, SLCO5A1, SLF2, SLITRK4, SLITRK6, SLK, SLMAP, SMAP2, SMARCD2, SMARCE1, SMC5, SMC6, SMCO1, SMCR8, SMTN, SMURF1, SNAI2, SNAI3, SNAPC4, SNRNP35, SNRPC, SNX15, SNX19, SNX25, SNX31, SNX7, SOCS4, SORCS2, SOX11, SOX13, SPA17, SPACA3, SPAG1, SPAG17, SPART, SPATA18, SPATA2L, SPATC1L, SPATS2L, SPCS3, SPEF2, SPG11, SPIRE2, SPMAP2L, SPNS3, SPTB, SPTBN2, SPTLC2, SPTSSA, SPTY2D1, SRRT, SSBP1, SSH1, SSTR5, SSUH2, ST14, ST3GAL1, ST3GAL2, ST6GALNAC1, ST6GALNAC4, ST8SIA5, STAB2, STARD13, STK31, STN1, STPG1, SUCNR1, SULF1, SUMF1, SUN2, SUPT5H, SURF4, SV2B, SV2C, SVEP1, SWSAP1, SYN3, SYNE1, SYNM, SYNPO2, SYT17, SYTL3, SYVN1, TACSTD2, TAF4B, TAF5, TALDO1, TANGO6, TARBP2, TBC1D12, TBC1D19, TBC1D20, TBC1D2B, TBCD, TBKBP1, TBX4, TCEA3, TCP1, TDRD12, TDRD9, TECPR2, TEKTL1, TENT2, TENT5A, TEP1, TEPSIN, TES, TEX2, TFB2M, TG, TGFBRAP1, THBS2, THBS3, THOC1, THOC3, THOC7, THPO, THRB, THSD7B, TIGD3, TIMELESS, TJP1, TJP2, TKT, TLCD2, TLE3, TLR7, TM4SF18, TM7SF3, TM9SF2, TMA16, TMC6, TMC7, TMEM107, TMEM143, TMEM151B, TMEM184A, TMEM186, TMEM200A, TMEM201, TMEM205, TMEM209, TMEM217, TMEM229B, TMEM38B, TMEM64, TMEM82, TNFSF10, TNKS2, TNNT2, TNNT3, TNPO2, TNS1, TNS4, TNXB, TOM1, TONSL, TOP3A, TOR4A, TPI1, TPRN, TPT1, TRABD2A, TRAF7, TRAFD1, TRAK2, TRAPPC3, TRIM25, TRIM29, TRIOBP, TRIP13, TRMT1L, TRMT5, TRPA1, TRPM2, TRPT1, TRRAP, TSC1, TSC2, TSHR, TSKS, TSLIG1, TSLIG3B, TSNAXIP1, TSPAN14, TTC12, TTC39B, TTC6, TTI1, TTLL7, TTYH2, TXNDC11, TXNDC16, TXNRD1, TYK2, TYMP, TYMS, UACA, UBA7, UBAP1, UBAP1L, UBE4A, UBIAD1, UBXN6, UGCG, UMODL1, UNC13C, UNC45A, UQCRC2, USH2A, USO1, USP16, USP28, USP31, USP43, USP54, UTP11, VCAM1, VDR, VEZT, VGLL2, VIPAS39, VPS13C, VPS18, VPS45, VPS4B, VPS53, VPS54, VRTN, VSIR, VTN, VWA2, VWA7, VWA8, WASF2, WBP4, WDFY3, WDR11, WDR25, WDR36, WDR4, WDR44, WDR49, WDR62, WDR64, WDR72, WDR81, WDR91, WEE2, WFIKKN1, WHRN, WIPF3, WIZ, WNK1, WNT8A, WRAP73, WRN, WWP2, XKR6, XPA, XPNPEP2, XPO1, XRCC1, XXYLT1, XYLB, YBEY, YY1AP1, ZBTB2, ZBTB49, ZC3H12A, ZCCHC14, ZDHHC13, ZDHHC21, ZDHHC7, ZFAT, ZFYVE19, ZFYVE21, ZGPAT, ZGRF1, ZNF142, ZNF395, ZNF410, ZNF469, ZNF488, ZNF518B, ZNF598, ZNF692, ZNF804A, ZNF821, ZNF830, ZNF862, ZPLD1, ZW10
Column: ncomms13107-s3.xlsx-Boa-Gene_Name
Caption: Supplementary Data 2Positively selected genes (PSGs) and genes with relaxed selective constraints (RSGs) and their affected lineage

Paper: PMC5059746 (part 1 of 4)
